Paper: PMC11615309
Gene lists read by software from the paper's tables and supplementary files (Rummagene). Names were converted to human gene symbols, whatever the organism studied; row order is not kept.

Column: 41467_2024_54850_MOESM3_ESM.xlsx-Supplementary_Data_1-Supplementary_Data_1_A_list_of_total_differentail_proteins_in_MVs_between_EBV_GC_and_EBV-_GC_Fold_Change_1_5
Genes (173): CPNE1, PSEN1, ATRX, SRRM1, RPS17, DGAT1, INPPL1, EIF3H, RPL15, DBN1, MCM7, SDC4, P2RX4, EIF3K, MMP7, NAA10, RBM8A, RPL22L1, RPL13A, PRPF38B, MON1B, ALDH4A1, OSBPL3, UEVLD, PPIG, TPM1, MYH11, OPLAH, PRSS8, EIF4A3, MAN2B2, AP3M1, COL18A1, IFIT1, SUPT16H, UGT2B15, SAP18, SPTB, DDX42, TYK2, BRD3, TMC6, S100A13, SRSF2, TRIM28, RNPS1, EIF3F, OLFM4, PPL, EIF3M, ITGA11, DDX21, NOLC1, METAP2, HLA-DRB1, ANXA13, OAS3, THRAP3, IWS1, ACIN1, BRD2, OCIAD2, EIF3B, HDGFL2, SLC29A1, MYL1, MUC5AC, RPL19, ANK1, SLC16A3, TNPO3, COL12A1, ANKRD28, FARSB, SLC6A14, ZRANB2, GPATCH8, RAB30, STK16, SRSF10, CHERP, SLC7A8, KPNA3, TCOF1, SRSF1, RBM25, MAEA, C12orf75, ANTXR1, AP3S1, RPL4, PRPF40A, AP3D1, SPTA1, EEFSEC, TPM2, DMBT1, PRKRA, PTK2, PPFIA1, RPS29, RPS13, DCAF8, GSTP1, CDK11A, SRRM2, MCM3, SON, EIF3G, MUC1, EIF3A, MAPK13, TPM3, GPRC5B, SNAPIN, COPA, ADI1, BCLAF1, ACSS1, CAVIN2, GATD1, SRSF6, RPL3, IFI44L, ILF2, MYL9, EIF3C, JMJD6, RPL10, PPP1R12A, ERH, ITPRID2, SRRT, SLC9A2, FARSA, TMBIM1, UACA, CPS1, PNN, EIF3L, RTF1, U2SURP, KTN1, EIF2B5, EPB42, SLC4A1, GBA2, CWC22, ENTPD2, TRA2A, EIF3I, SRSF4, FTL, MYL12A, DSTN, RPL7A, ARL6IP4, SRSF5, SSRP1, FBLN5, EIF3E, IMPDH2, RPS23, ELP3, TUBG1, PRRC1, TACSTD2, AP3B1, SUB1, SRSF7, UBTF, APIP, ILF3

Column: 41467_2024_54850_MOESM4_ESM.xlsx-Supplementary_Data_2-Supplementary_Data_2_A_list_of_top_14_upregulated_proteins_in_MVs_between_EBV_GC_and_EBV-_GC
Genes (14): OLFM4, IFI44L, SPTA1, S100A13, IFIT1, MAN2B2, FTL, GSTP1, MMP7, TMC6, EPB42, SPTB, GPRC5B, ITPRID2
